Source: Rummagene, which extracts columns of genes from supplementary tables. Genes are given as human symbols even where the study used another organism, and not in the table's order.

Genes (6): YTHDF2, ALKBH5, METTL14, FTO, METTL3, YTHDF1
Column: main.nxml-Table_1-RNA_m6A_effectors

Genes (9): YTHDC2, METTL3, YTHDF3, IGF2BP3, METTL14, YTHDC1, IGF2BP2, WTAP, METTL16
Column: main.nxml-Table_2-RNA_m6A_effectors

Genes (7): YTHDF3, FTO, WTAP, IGF2BP1, ALKBH5, IGF2BP2, METTL3
Column: main.nxml-Table_3-RNA_m6A_effectors

Paper: PMC11233902
